Paper: PMC10821346
Gene lists read by software from the paper's tables and supplementary files (Rummagene). Names were converted to human gene symbols, whatever the organism studied; row order is not kept.

Column: toxics-12-00053.nxml-Table_2-Symbol
Genes (7): AK2, AKAP4, ATP5PO, FABP9, IDH3A, RSPH9, SPMIP8

Column: toxics-12-00053.nxml-Table_3-Unnamed_0
Genes (12): AK2, AKAP4, AR, ATP5PO, ATP8A2, FABP9, HSPA9, IDH3A, PHEX, RSPH9, SPMIP8, VCL
